Gene lists read by software from the paper's tables and supplementary files (Rummagene). Names were converted to human gene symbols, whatever the organism studied; row order is not kept.

Genes (8): ZNF143, PAX5, ELF1, CREB1, CTCF, BCL3, ZBTB33, EBF1
Column: 12920_2015_117_MOESM2_ESM.xlsx-Table_S4-Unnamed_1

Paper: PMC4515314
